Paper: PMC12500485
Source: Rummagene, which extracts columns of genes from supplementary tables. Genes are given as human symbols even where the study used another organism, and not in the table's order.

Column: 10571_2025_Article_1604.nxml-Table_1-APP_interactors
Genes (10): APBA1 APBB1 APOE BACE1 CLU NAE1 NCSTN PSEN1 SORL1 TNFRSF21

Column: 10571_2025_Article_1604.nxml-Table_2-Direct_interactors
Genes (7): APBB1 APOE BACE1 FYN GSK3B SNCAIP SORL1

Column: 10571_2025_Article_1604.nxml-Table_3-Regulators
Genes (19): ABCA7 APOE BACE1 CAPN1 CSNK1D CTCF DYRK1A GRK2 GRK5 GSK3A GSK3B LRRK2 PITRM1 PLD3 PRKN SGK1 SNCAIP SYK TTBK1
